Paper: PMC9834298 (part 1 of 3)
Gene lists read by software from the paper's tables and supplementary files (Rummagene). Names were converted to human gene symbols, whatever the organism studied; row order is not kept.

Column: 41408_2023_787_MOESM3_ESM.docx-1-Target_gene
Caption: compared to the energetically unfavourable axial conformation of the NCP22 cyclohexyl moiety (Supplementary Table **S1**)  Supplemental Methods and Table S1-S6
Genes (5): SDC1 PRDM1 POU2AF1 MYC PIM2

Column: 41408_2023_787_MOESM3_ESM.docx-3-Western_Blot_WB_Immunohistochemistry_IHC
Caption: compared to the energetically unfavourable axial conformation of the NCP22 cyclohexyl moiety (Supplementary Table **S1**)  Supplemental Methods and Table S1-S6
Genes (34): CASP9 PIM2 NCAM1 TP53 DDIT3 TCF3 TNFRSF17 SLAMF7 EIF2AK4 ZFP91 CD19 PTPRC CCND2 CCND1 FCRL5 TNFRSF13B CD274 CD27 HDAC6 SDC1 IRF4 ATF4 CD81 CSNK1A1 CDKN2A KIT FOXM1 CASP8 MYC EIF2AK3 PLK1 EPRS1 CD38 GAPDH

Column: 41408_2023_787_MOESM6_ESM.xlsx-Exp1_DMSO_NCP_24hr-ensembl_gene
Caption: Supplemental Data S3
Genes (1863): NGLY1 RBM15B ZNF639 KIF2A IFT20 MBD2 SLC25A38 ATXN3 DPM3 SLC35H1 NEK1 SERINC1 CNIH4 TBCA PHF5A GRK6 LRIF1 VASP DHRS9 CRELD2 RPL6 CD48 DNAJB6 PPP1R35 MALSU1 RPL5 SERPINB8 PMPCB RNF213 PKM DTD1 CAPNS1 POU2F2 SLC25A37 COPB1 ST6GAL1 AURKAIP1 ITSN2 NCBP3 RNF144B BMP6 SELENOS RALY SUN2 P4HB MSRB2 SEPHS2 TMSB10 PPIL4 ANP32E TWF2 MTMR14 TSNAX TES WASL DRG1 TIPRL JAK1 PRR13 DNAJC1 MSI2 NCK1 PLRG1 FAM120A SF3B6 NPM1 RPS15 IGLL5 MKRN1 MOB1A AARS1 MIF4GD ZC3H7A STXBP3 UBB DEF6 MPC1 NFKBIA YWHAB RPL8 PPP1R12A LAPTM5 SMIM26 KRR1 COASY APOL2 TNRC6C PSMA7 H2AJ GNB5 GDI2 ARF1 ATXN10 CDC123 RIPOR1 EIF3A RAD21 SNX17 PPA1 TCP11L2 PFN1 CDC14B SNAPIN DUSP12 EIF4EBP1 NAA10 ANXA5 RAP1GDS1 DEGS1 DUSP5 RNF10 BAZ1B LSM10 FURIN NOP56 COA3 PPP1R12C WDR45 PPIB ZFP36 CWC15 PLA2G15 AASDHPPT RTN3 RNF170 ARL8A APH1A UBE2Z MED28 VPS35 FCGRT ANP32B IFRD1 PAM MYDGF SNX4 MSN SNX9 MORF4L1 EIF1B SEC11A GLS AMFR CKAP4 IRF1 ZNF37A ANKLE2 HSPBAP1 MGAT1 PPCDC INSIG1 TCF4 RHOC EIF3J SLC25A6 JOSD1 REEP5 IL6R WTAP DDX1 PEF1 IRF4 SAP18 MRPL58 TMEM154 FMNL3 BAD HSPA5 ABTB1 IFT57 CCDC71L SYS1 MMADHC TRAPPC2B CREBRF LSM6 UBE2J1 CTSD MRPL55 NFE2L2 TXNIP CAP1 PLGRKT MAD2L2 NRBP1 CAST FAM114A1 MARCHF6 ITGAE USP3 ITGAL ZNF655 TMEM243 SF1 MRPL28 NDUFA11 HSPA9 TPM4 LYZ LSAMP PWP1 JMY PYROXD1 KPNA2 TMT1A RALGPS2 BLCAP TMUB2 MED8 PNPLA8 PGLS AP2B1 AGO2 IDH1 HGSNAT EIF4E CALHM2 DDX27 CNN2 KLF10 SHKBP1 RPS28 ARID1A ACTR3 GSPT1 TFG MIEN1 MLEC RBM42 METTL23 ELOC UNC50 PITPNA CCT4 SEC61B RDH14 CASP10 CYB5R3 DDX21 LUC7L3 HIKESHI BRK1 CAPZA1 IL15 FBXO11 LY96 GSK3A VAMP2 YWHAH ITGB1BP1 GRB2 WSB1 EPN1 ATP5MC1 STK40 MAP1LC3B2 RNF34 CYTIP BOD1L1 DVL1 HNRNPU ZC3H15 GARS1 CDKN2A CYC1 NAA35 CDS2 RANGAP1 CPM FRA10AC1 TRIM56 COPS8 SLK H2AZ2 IER5 GLRX RALA TMEM109 TRPV2 SARS1 MIER1 AKAP8L CHPF SCYL1 RHOG TTC14 C8orf76 PDCL3 ATF3 C1orf35 APIP MDH2 CCSER2 SMC3 NSUN7 RPL13 GLRX2 MOB2 MYC ZFP36L2 PPA2 FAM3A PMM1 HIGD1A PSMG2 NOLC1 FMNL1 CBX4 LEPROT CCM2 UBE2M PELI1 ZCCHC7 SREK1IP1 DNAJB14 THUMPD1 CYBA TIFA GLA DDX50 EIF4G2 GTF2A2 WIPF1 DCTN2 S1PR4 MICOS10 LRRFIP2 HERPUD2 PNRC1 ARF5 ACOT9 RPL29 MCL1 NXF1 LCMT1 MRPL33 CCT5 RAB2A NUTF2 TMEM87B CIMAP1B VKORC1 PSAT1 RPL7 PITHD1 ETFA PPP1R7 FXR1 RPSA NFKB2 TXNDC9 EIF1 CREG1 NADK2 ATP13A3 EMP3 JUND WIPI1 STAT1 COXFA4L3 TXNL4A ANKRD40 HIPK2 MAGOH COX7A2L WDR45B TUBA1B NDUFA5 MGST3 ARHGDIA FIP1L1 NME1 KRCC1 SMCHD1 IAH1 TSTD1 TATDN1 SF3A1 GAPDH NUP54 CLIP1 PSMG3 IRF2BP2 PSMA4 BET1 RPL4 RTL8A BRI3 SH2D3C ADTRP LMO4 WDR13 PRELID1 CCDC82 TBL1X RPL26L1 LAMC1 DPH3 FBXO42 RBX1 PLEKHA3 AMD1 MITD1 SFR1 LDHB PRPF40A ETF1 CCDC167 BTG1 EIF3M UBE2Q1 INTS13 SRSF11 PHLDA3 DNAJB9 NIFK RIOK3 RAB11A FAM13A BACH1 MRPS10 RAB39B CLPTM1L NFKBIZ BTG3 RHEB DESI1 KLF6 RAB18 TRIM28 MAN1A2 HSPE1 FNTA RPLP1 OGT DDIT4 PSMA5 TIAL1 SUMO1 ATL3 DVL3 DYNLL2 HADHB RAN HARS1 BRD4 SLAMF1 RP9 RPL13A ATP5F1D CHD1 CCNDBP1 VGLL4 GUK1 KCNA2 DNAJC3 RER1 KPNA1 DDX42 TYMP NIBAN1 TCF12 EPRS1 NDUFB7 DGUOK PRPSAP2 PDCD5 SH2B2 ECHS1 ZC2HC1A TMOD1 TRAM1 TSC22D3 CCAR1 ABCD2 TSN ARID5A GNA13 SAMSN1 CFLAR P4HA1 TTC3 VOPP1 RTCB MBD4 CD68 BANF1 HLA-C TUBE1 MTPN RO60 USP1 PDZD11 CEBPG IFI16 UBXN1 EIF3H MAPRE1 GEN1 CAPZB NCOR1 C6orf89 MX1 SNRPG PQBP1 PLIN2 FBXO32 STIP1 AIDA S100A8 RCN1 CYTH2 MIS18BP1 MRPS6 SOD1 FGF23 DUSP26 SF3B5 MARCHF7 EIF4A1 PCBP1 STOML2 MYL12B BAX SET KLHL6 PSMD8 UBE2R2 NDUFAF2 COX19 LRCH3 IDNK FLNA GABARAPL1 SART3 EDF1 SP100 ZFP36L1 UBE2B PAN3 CELF1 PLEKHO1 THAP1 COMMD6 EIF1AY MYL12A CPTP NELFB HSP90AA1 EAF2 HNRNPH3 ACTR10 WDR41 ACP5 TNFSF10 RPL41 UBA3 IER2 PRRC2C MZT2A TSG101 CCDC112 CHD9 PTEN LSM4 DNAJC19 WASHC5 CNDP2 MARCKS ANXA6 MRPL13 NDUFS8 RSF1 RHOB CAMTA1 CCDC28A SCNN1B GOLPH3 CMC1 YPEL3 KLHDC2 MRPL54 NRBF2 MIA2 PHYKPL CSNK2A1 AHCYL1 RPL14 RPL28 ROCK1 ROCK2 PCMTD1 TNIP1 N4BP1 RNF149 PRPF38B UBE2QL1 LSM8 TBC1D15 MICOS13 LACTB KLF2 MRPL51 KIFBP SEC14L1 TMEM59 EID1 CAPN1 H2AC6 CCNH TNFAIP2 XPO1 CNOT6L FBXO3 CD44 SLC25A36 FAM89B C15orf61 ZHX2 RAB13 KLHL24 SRP54 SRP9 NFYB PDE4DIP ZER1 PSMB1 SSU72 SLC1A4 SCOC DUSP11 SMIM14 WDR1 HBA1 TMCO1 EIF3E KATNA1 PFDN4 RAB34 PEBP1 DNAJA1 VPS13A ASCC1 MYL6 LCP1 NUDC CERS2 NSFL1C KTN1 DAPP1 RELB APBA3 ANTXR2 KCMF1 AIG1 LYRM1 ORC4 COPZ1 PHF11 ORMDL2 JUN WBP2 TMBIM1 NOP10 GTF2B PIM3 IMPA1 ESYT1 EDA2R GNAI3 LRP10 YIF1A ATP5F1C SRGN KMT5A ESRP1 DDX5 PDK1 TMED4 SPATS2L CKLF RSL24D1 RAB3GAP2 PRKCI KEAP1 BCL11A WASF2 SOCS1 ORMDL3 SKIL HMGN2 MZT2B LTAP1 CSNK1A1 LPIN1 GRINA TUFM CAPZA2 POMP TSLIG1 PECAM1 APOBEC3G MTO1 CUL4B THRAP3 RPS27 TRIM47 SERPINB1 IL2RG PPP1CB COMMD2 CTH LRRC57 PEX13 PTMA TRAPPC3 BLOC1S2 ZFAND5 ASNS TRMT112 ARL6IP6 MRPL32 MKNK2 MAP1LC3B FAM32A CDC37 SQOR PSMD9 ODC1 HIVEP1 EXOSC4 ITPRIP LMNA HABP4 PRKAG1 ELAVL1 ARPC5 KMT2A ZBTB7A GPR176 GNB2 DNAJA2 CALCB TOMM7 PHB2 RNF114 JUNB CALM1 PPP2CA SLC37A1 MRPL47 MEF2C GORASP2 GPNMB ZEB1 GNAI2 USP14 BRWD1 NDUFS5 EIF3D ATP5F1E TENT5C SLC38A2 PARP14 GBP2 NUCB2 TPD52L2 SELENOW HMGB2 ANTKMT SMAD3 ECI1 PHF20 MTCH1 MLF2 MAP4 PAIP2 PRMT2 CADPS2 TMEM258 SDF2L1 MTURN PDIA3 JAK3 NPEPPS RNF7 KIF5B POLR2L PNPLA4 DRC9 BASP1 ATG101 TRPM4 NAMPT WDR33 VAMP5 PIERCE2 STIM1 RPS4X GRIPAP1 NPC2 PEX16 NEB SDHA SRP14 ALDH1L2 SRA1 CNBP HSPA13 PAOX EPC1 ANAPC11 PSMB4 CST6 MCFD2 FTL ITM2C JMJD1C RPS3 ENTPD6 ZNF638 MARCKSL1 ARL3 KLHDC7B FCRL5 TTLL7 INPP1 SLC35F5 CDK17 EVI2B PCMT1 RPN1 SEC24D PEA15 STARD10 C19orf53 CREB3 CDC37L1 RHOQ LMAN1 SLFN5 TLNRD1 MRPS2 HEBP2 TMF1 YTHDF2 CYBB SLC7A11 VDAC3 LSM7 BZW1 CSTB ARPC1B MAFG UBE2I GABARAPL2 LPAR4 ARPC4 STX5 RBM8A NDUFC1 CHLSN PLAAT3 S100A10 BEX4 CBX6 ST13 ARSG PSMF1 STRAP TIMM10 MT2A FASTK BST2 JAGN1 RAB6A SPATS2 FICD RAPGEF2 INHBE TRNAU1AP CCDC90B MRPS22 C6orf62 ATOSA FUOM MOV10 UBE2D2 CXCR4 RPS4Y1 SELPLG CCNQ SECISBP2 TIMMDC1 ADH5 RPS6KA5 WASHC3 CHST7 OST4 DERL2 EXOC1 RANBP9 TBCB CTSZ SARAF GET1 CTSS VEGFA ARL6IP4 TXNL1 COBLL1 KAT2B ZEB2 MXD4 SMIM19 RPL21 DCTD AP1M1 PHACTR2 CERT1 NSMCE4A CAV2 RPS6 RAB5IF SCPEP1 ANXA7 ARPP19 PHLPP2 NDUFAF4 ACTG1 PA2G4 MRPL39 RAB9A FBXL15 KDELR1 BBC3 TERF2IP ABHD5 CIRBP MACROD1 RPL32 EIF2AK4 SPINK1 UBR2 COQ10B IST1 PSMD7 SELENOT PSMD4 RPL18 HAT1 SYNGR2 PRNP H2AZ1 RAB7A GDI1 EMD R3HDM4 MAZ SNRPB2 PDHA1 ECPAS COPS9 TP53 EIF1AX GFPT1 SSNA1 SAR1A TXNDC11 TCEA1 EXOSC3 ECE1 GTPBP2 PPP2R5E CDK13 RABAC1 TRA2B UBA6 EIF3G PIGC UBC EXOSC6 PTMS PDIA6 POLR3C TRIR SEM1 PHPT1 MT1X RPF1 SLC35D2 PGAM1 TLK2 NDUFA9 RAB5A ERN1 GOT1 MARCHF5 VIM RPL36AL CYP1B1 SUCLG1 RPN2 SAMHD1 EIF3F CLTA PDCD4 ZDHHC4 SEC11C PCBD2 ST3GAL1 RBM17 TBXAS1 METTL5 CDC34 BBIP1 RPL35A RAB11FIP1 CHID1 MAP7D1 TOR1A RAC1 SSBP3 MEAF6 LYPD6B PNMA1 S100A9 CRNKL1 AREG HM13 H1-2 SLC38A1 TRIB1 HMGCL ACBD5 LURAP1L MRPL40 TPM3 HNRNPD TMED10 GLG1 PFDN1 SLC9A7 CEP164 DBN1 CLDND1 CDC42 TRIB3 FERMT3 CYTH1 BSDC1 THOC7 LAMTOR1 UBALD2 USP8 KIAA0040 PRXL2C PSMD6 RNF19B RPL19 NSMCE2 PELO SEL1L CCNI STT3B TMEM50A UBE2J2 UPP1 ARID4B REEP3 NDUFA12 CNTRL ZFTRAF1 SMARCA5 NF1 ARL8B ZFAND6 RACK1 RNPEPL1 S100A11 SH3GLB1 ADAR HNRNPH2 CKB TMEM165 MRPL20 KIF3A HNRNPK SLU7 RWDD1 NACA SEC63 SNX6 CCPG1 MEX3C TP53I3 PCBD1 RPS12 TMEM250 PDLIM5 ATRAID UTP3 FKBP8 USO1 CLTB TOLLIP RBM39 UBE2H ATP5MK PTPRC PARP12 COPS5 ISCU POLH SLAMF7 SYTL1 PRR5 LYPLAL1 RASSF1 TWF1 TRA2A CNPY2 ASPH CFL2 RAB5C OTUD1 RBIS VPS37A SYPL1 RPS3A MOSPD1 TLE5 PLOD3 FBXW4 CHAC2 AKAP13 DTWD1 CPT1A ZBTB10 PCGF5 SELENOM EIF4A3 GADD45A AKAP9 HEXIM1 MCUB LTK NECAP2 PUS7L CIB1 RPS15A PGD MTX2 PARL EVI2A NUDT18 PPP4C ABHD12 SEPTIN7 RAB21 VPS25 ESRRA MGAT2 H1-10 KRT10 PDAP1 TMEM87A RTF1 TOR1AIP2 TMEM41B PTPN6 RGPD5 MDM2 HSBP1 RPS11 CTNNAL1 UPF3B KCNA3 TMEM160 CDKN1A SPCS3 PDE4B LAP3 MVP ZFAND1 RPL11 PFDN2 LMF2 RPS16 CYREN TRIAP1 TPT1 SLC40A1 IFNLR1 TRABD RUFY3 BTF3L4 ATP5F1B RBM25 GPX4 APOBEC3B RAB3IP TMEM11 FYB1 RPS29 MAP2K2 SUB1 RAB10 DENND10 SEPTIN2 ITM2B NDUFB9 LIMD2 HSD17B10 COX5A GCC2 IQGAP1 MEF2D CLCN3 TAF12 PDCD7 VPS51 PLA2G7 HDAC5 PALM2AKAP2 PRDX4 CLPP RTN4 RRBP1 GRSF1 ACAA2 FAAP20 VPS26A RPS14 RARA MZB1 CSNK2A2 DBI S100A6 TBL1XR1 MRPS5 SPCS1 DST COX17 DYNLT3 ERGIC2 EDNRB FKBP11 SMIM15 ACAT1 HNRNPM XPC PMEPA1 HAPSTR1 KHDRBS1 RCN2 MYO5A YIPF3 NDRG1 KPNA4 DYNLRB1 RPL37A VPS4B CDK2AP2 NAGK WDR43 ARFGAP2 MXD1 VAMP8 H2BC5 SRP19 ARIH1 IER3IP1 TSSC4 BLVRB CTSW PPCS TRAPPC2 SERPINB9 KRTCAP2 CIAO2B NR1H2 UBE2D3 P2RX4 CYB5D2 CTDSP1 XPO5 PPP3CA CCDC186 ZSWIM7 GCLM PSMA1 PNPLA2 RNF181 ISG15 NDUFA13 CLIC4 ENY2 CCNG1 C15orf40 RAB22A CD164 FNBP1 HAX1 PLXNA3 SNX3 MDK PSMD12 OCIAD2 YARS1 BID MIB1 FBXO22 ATP6V0E1 LLPH IK DNAAF1 FAM120AOS PTPRE NOL7 CD2BP2 APPL1 FBXO7 NCKAP1 RRAGC SRD5A1 HNRNPAB CNPPD1 SEPTIN6 SLC3A2 WIPI2 CCNC RPLP0 ZFAND2B DYNC1I2 AP3S1 TRIOBP CALM2 TMOD3 TAF1D TCP1 RNF130 NDUFB4 UCHL5 GAS7 BRD3 RPL27 CSNK1D POLR3D RPL9 RPS5 SENP6 MAT2B TYROBP MED10 G3BP2 SLC2A4RG EZR SNF8 PSMC6 ACP1 LGMN CASP7 PIGB CREM UBE2K SYF2 NAA38 LMBR1L INSR HERC4 CYP2R1 PAFAH1B1 RPS13 ZMYND11 BUD31 WASHC4 YIPF4 PRDX5 U2SURP UBE2E2 VDAC1 ANXA4 SRI OGA ILKAP PCNP NCF2 WARS1 DMGDH SMAD2 LAMTOR5 FAM53C TMEM140 CLK4 RNF207 TNFRSF10B PSIP1 TMEM128 RPL15 B4GALT1 COX4I1 SNRPE WHAMM LAMP3 MTLN RSU1 APOBEC3C CD52 PGK1 GPBP1 RB1CC1 RPL39 NAE1 NR1D2 CDKN2B NDUFS4 TENT4A ATP6V1E1 SREBF2 MCMBP EIF3I AP1AR FAM114A2 ERH DDX6 RHOA MTHFD2 IFNAR2 MXI1 DSTN COPZ2 H4C8 TP53I13 CKS1B SPPL2A CGGBP1 DNPH1 KRAS CYLD PBXIP1 FBXW5 HLCS CLK3 EEA1 PDIA4 LRRC75A YWHAQ ANXA2 LYN DDX19B ARHGAP4 CTNNB1 PITPNB NMB MACO1 STX12 HEPACAM HMOX1 CHIC2 BCAR3 PIN4 POP5 ATP2B1 UFL1 RPL3 PAK2 MTRFR SNX2 PSMD13 RPL18A ATG4B TNC COA8 CYSTM1 AFG3L2 PLXNB2 MRFAP1 CUEDC2 HNRNPF RPL23A LMAN2 TMSB4X GHITM H3-3B RPL30 TMEM115 ITGA4 CAMLG FAM177A1 CYRIA POLR2G FTH1 PPM1A PINK1 GNB1 ARL6IP5 PKN1 SGPL1 RETREG2 EDEM2 FGF2 MED30 KIF22 PLEK HTATIP2 IRAK1 RPS27L FYTTD1 EIF6 DPY30 RPS19 SCAND1 SERPINB6 PDCD10 SMC6 RPS19BP1 CAPN2 SLC25A19 TMEM222 NFU1 CDK2AP1 UBE2A PLPP5 PCBP2 BEX2 EMC2 DENND5B MRPL15 CDK14 ZNF451 ATF5 ADAP2 OTUD7B COPS3 IFT25 CCND3 ORAI3 PGRMC1 XPOT GLO1 PPP3R1 ANAPC16 RBMX CD55 SLC35F6 PHAX BTF3 ARPC2 DNAJC21 VAPA TCF25 RNF115 NDUFB5 HSPD1 RAD23B EIF3L ZFR MAN1B1 PPP2R1A PRDX2 SMC4 GSTP1 RPL37 ELOVL1 RPL24 PLP2 SDHD RPL36 FLNB TMEM70 ERBIN ARL1 ADM2 ARHGAP45 LONP2 PPP4R2 TICAM1 ZDHHC2 PRDM1 AP2M1 ADPRS SMIM29 TMED9 RAB14 ACTB AAK1 ARHGDIB ARPC5L RPS27A PPIG GNG5 SEC61G RPS23 DPF2 RRAGA PTTG1IP WAC OSER1 NFE2L1 SRPK1 IFITM1 TSPYL1 ETV6 TAGLN2 OFD1 STAU1 RAB1A GCA POLR2I PPDPF DRAM1 CASP6 RAP2B SFPQ TBC1D20 SDC1 PAIP1 CFL1 EEF2 SLC1A5 HMGA1 SLBP TAX1BP1 HNRNPDL NEDD4L PBDC1 MICU1 CCT7 TMEM127 ATG3 ARPC1A NR3C1 CNOT7 CAPG SBDS C1orf122 UBXN4 ZDHHC12 SLC6A9 AEN TRADD CLEC2B SLTM GNAS ISG20 PTGES3 CLIC2 ITGAX UBQLN1 SREK1 CYP27A1 GLCCI1 BCL2 RPL10 ERLEC1 H4C9 ARPC3 MED19 TADA3 DDOST SMARCE1 NSRP1 EAPP PLEKHJ1 RCC1L RAP1B DAZAP2 CORO1C CD151 PIK3IP1 NDUFB11 TACO1 NMRK1 PPIA ALG2 SAP30BP YWHAZ ZDHHC6 VAMP3 FNDC3A PSMB2 EIF4G3 CREB3L2 GYG1 HMGN1 CCDC91 MYH9 FNIP1 COMT RMND5A CALCOCO2 EHBP1L1 ATXN2L ELL2 HBB MBNL1 TSR3 TRAPPC1 SEPTIN10 ARID5B VBP1 SH3TC1 ILF2 OAZ1 FUS DARS1 ITPA IDH2 RPL26 METAP2 ATP5PB MEF2A NOP53 DLGAP4 NQO2 PSMD3 OPTN COMTD1 EIF4A2 PRELID3B CLNS1A UBE2V2 C11orf58 CTNNA1 YPEL5 UBA2 ARF4 TARS1 RPS7 RBBP6 ACSL3 GRN TXN AKIRIN2 PLXNC1 TSPO MAGED2 ARHGAP1 MAFF ZMAT1 S100A4 MRPL22 PPM1G IARS1 IL6ST ZNF830 TRIP4 PPP2CB OARD1 SLC30A7 ZFAND3 ZNF622 FAIM EEF1A1 ATP5F1A ZPR1 NKIRAS1 SGTB SH3BP5 PPP1CA RABGGTB CCT6A HSBP1L1 BCL10 SLC25A3 CCDC59 ATG5 EIF5 HMGN4 VPS29 USP22 DNAJC7 PIM2 BCAS2 HBA2 NARS1 ARF6 NDEL1 CXCL8 CHMP5 HSP90B1 RAP1A HAGH SECISBP2L RNPS1 DPM1 SSR3 RASSF6 RNF11 RMP64 CIRSR ALPK1 FAM50A RPS21 EPS15 HSPB1 SHMT2 HERPUD1 DDIT3 ATF6 FAM204A LGALS3 ATF4 VDAC2 NDFIP1 FOXK1 ARMCX3 LONP1 RAB27A DNAJB2 RTCA DDB2 MYO5B ASAH1 TIMM17A KPNB1 PHF20L1 CALR INPP5K CHMP3 UBE3A LPAR2 ENSA P2RX7 SLC75A1 DERA LGALS1 TNFSF8 YBEY FCRLA ABCA1 TOP1 TMEM134 ANXA11 PPP1R15A EIF2S2 HIF1A IKZF1 CD74 DYNLT1 INTS11 SRP68 TMBIM6 SSBP1 SKP1 HNRNPA0 SSR1 HNRNPH1 LRRC41 TNFAIP8 IKZF3 ATP6V0B ECHDC1 TNIP2 SFT2D1 RBCK1 ADSS2 REXO2 TMA7 CEBPB MRPL18 ZBTB43

Column: 41408_2023_787_MOESM6_ESM.xlsx-Exp1_DMSO_NCP_24hr-HGNC
Caption: Supplemental Data S3
Genes (1874): RPN1 DDX5 STK40 SNX2 PSMA5 IAH1 UBE2QL1 TSTD1 TMEM243 MAPRE1 DNAJC7 NCF2 CD52 DDX27 SLC38A1 PFDN1 MXD4 PELO ZNF451 ATOSA FIP1L1 SLC35H1 AIDA CLIP1 UTP3 FAAP20 AEN KAT2B ATXN3 VDAC2 RPL13 RAN MED10 EMP3 PSMA4 POLR2G ACTB RPS23 RHEB EIF3M CDC123 HIVEP1 SLK GLCCI1 EIF3D WIPI2 COBLL1 BID CLTB LAP3 HIKESHI REXO2 TOR1A ATP5MK KPNA2 NGLY1 RAB39B ACTR10 PSMD8 UBE2K WBP2 TSR3 RPS3A TRNAU1AP DENND5B KIF3A RAB5IF ABHD12 ZSWIM7 RPLP0 BANF1 HAT1 ATG4B FBXL15 ARL3 RPL7 TSNAX MOV10 CSNK1A1 PPIL4 ARL8B GRINA RTF1 C15orf40 HSPA5 UBXN1 SH2D3C CDK2AP1 CLIC4 CFL2 MTLN TENT4A HMGN1 TRAPPC2 SCYL1 ZFTRAF1 SOD2 NEB FAM13A RWDD1 COPZ1 ODC1 RAB14 NUCB2 RNF34 IER5 EIF2S2 RHOC TRAPPC1 CUL4B ANTXR2 RNF207 IDH1 VAMP5 BTG1 NCOR1 TSSC4 GABARAPL2 DNAJC19 COMMD2 DNPH1 MXD1 FICD CYP1B1 EXOSC4 ZFAND5 ANXA11 CYRIA LGALS1 PSMA1 MALSU1 PYROXD1 TMEM160 MKNK2 MAP2K2 FAM89B FCGRT RBCK1 HSPA9 CHAC2 PTMS EIF1AY MYDGF MYL12A SPINK1 NOLC1 HAGH SENP6 MEAF6 SHMT2 TBXAS1 TMEM109 CREM ARL6IP5 FOXK1 ALPK1 NDUFA9 MAD2L2 PHF20 C15orf61 GNAI2 ROCK2 PRDX4 WIPI1 FAM120A BRD4 RAB27A TMEM41B ATG3 RPL4 VBP1 UPP1 ANXA6 DTWD1 NR1D2 PRDX5 HABP4 DDOST COA8 SNRPE FLNA RPS5 IFT20 SAR1A RPS15A PEBP1 NAA35 COPS8 GDI2 LRCH3 DERA H4C8 PSMD6 RPL41 EDEM2 MXI1 TBL1X SDF2L1 ELOC SBDS NFE2L2 MAP4 SELPLG GRN PSMB2 ABTB1 ZDHHC4 ORMDL3 FERMT3 CIMAP1B COQ10B GPX4 ABCD2 SMIM14 OARD1 RRAGA MCUB TENT5C RPL5 AGO2 CNIH4 PPDPF CCDC90B RAB2A FYB1 ETFA EXOSC3 RIOK3 NFKBIZ CASP10 PARP12 KCNA3 ZDHHC6 DDX42 DYNC1I2 RNF11 SDHA NOP53 EIF2AK4 DNAJC1 CDK13 PGRMC1 MKRN1 ZFAND2B RHOG VPS25 NDFIP1 AP2M1 KLHDC2 IQGAP1 JMY FLNB ARF1 APOBEC3G CXCL8 RPS12 CYC1 LIMD2 ANXA2 HNRNPD PPA1 SFR1 ADH5 ST3GAL1 PCBP1 HADHB ANP32B CDK2AP2 VDAC1 EIF4EBP1 TAGLN2 LSM10 SMCHD1 HDAC5 PDLIM5 TMEM165 SH2B2 BCL10 ARSG PCGF5 ST13 RPL37 SMC4 GSK3A H2AC6 GDI1 POP5 ZC2HC1A PEA15 EIF4A1 RNF170 TRAPPC2B TRIB3 SDHD MIER1 LPAR4 CDK14 DCTN2 ATL3 YIPF4 GTPBP2 SMIM29 PDZD11 TUBE1 TCP1 NDUFB7 GLG1 PARL GEN1 LAMC1 DAPP1 HNRNPK RAB7A EXOC1 MTX2 THAP1 PSIP1 SELENOW FBXO7 COASY RPL39 IER2 LRIF1 FNTA BTF3L4 LY96 RPS4Y1 CDC34 SLC35F6 EID1 PCMT1 SREK1 POU2F2 SOCS1 HNRNPH3 DDX21 DNAJB9 PSAT1 VKORC1 GBP2 PLXNB2 UBE2Z RPS19 SLC40A1 CKAP4 ARFGAP2 S100A8 CDK17 ARID5B AP1AR KLHDC7B RPL9 UBE2R2 ARHGAP45 RNF114 B4GALT1 STAT1 HNRNPAB GLRX2 PHPT1 MIEN1 KIFBP TPM4 SGPL1 TMEM134 NPM1 NDUFB5 LSM4 PNRC1 SPCS1 TIPRL CAPZB DNAJB14 CCAR1 KIF2A NCBP3 KIF22 FCRL5 PSMB4 RMP64 TRIR AKAP13 LGMN RTL8A TSLIG1 DYNLL2 MX1 LEPROT ST6GAL1 AP2B1 EIF1B EPRS1 YIF1A S1PR4 MCMBP KDELR1 CEP164 SRGN HMGN2 SELENOS KLF6 INTS13 SF3B5 PTPRE EVI2B PLXNC1 EEF2 LYN ETV6 AFG3L2 SLC2A4RG NOP10 NUP54 ARF6 MRPS5 NRBP1 PIM3 MRPL55 EIF4G2 DARS1 TOP1 WDR45 ARPC3 HMGB2 CHST7 SSNA1 DRG1 CCDC28A KTN1 MSI2 RALGPS2 SEM1 CHD9 SMIM19 NDRG1 KRR1 RBM8A DNAJC3 ARPC4 SNF8 SUB1 RPL18A HNRNPF EHBP1L1 ATG101 RPS16 CASP7 SUN2 RASSF1 HNRNPH2 BLVRB ITGAL RPLP1 IFT25 IL6ST TRADD WASHC5 SLU7 FKBP11 ARID4B RSF1 ZNF639 SYTL1 DBN1 BZW1 ATP6V0B CAPNS1 DNAJA1 TMEM59 H3-3B CAPN2 PDIA3 PDE4B ECE1 ATXN10 MSN CLK3 EIF4G3 FBXW5 PARP14 SLC25A37 FBXO42 ATF3 LYPLAL1 CNBP ATP5F1B EPS15 ACOT9 TIAL1 CHMP3 SEC14L1 RAB21 SLBP SLC37A1 TERF2IP ITSN2 HEXIM1 LAMTOR1 CNN2 RPL11 NDUFS4 ESYT1 TRA2B SNX3 OTUD7B HSPD1 UCHL5 SERINC1 PRNP PELI1 FAIM MICU1 RANGAP1 TXNL1 RABAC1 ETF1 RUFY3 CCM2 HMGN4 PCBD2 RAP1GDS1 TMEM87B PUS7L APPL1 MYO5A NEDD4L CALM2 TMEM154 VPS4B PRPSAP2 UBC NDUFA12 P2RX7 ZFP36L2 PDIA4 RAB13 WASF2 TRIOBP CMC1 SLC9A7 FAM53C DPM1 SAMSN1 SF3A1 PCMTD1 SSU72 CUEDC2 NXF1 GAPDH RPS7 NFU1 TACO1 DUSP5 AP1M1 EIF4A2 EIF3E MZB1 RHOQ ZMYND11 SYF2 NDUFB4 TNFAIP2 ZMAT1 HERC4 CTSW MGAT1 DEF6 FAM3A MED19 DDX50 CD164 TWF1 HTATIP2 MAGED2 PGAM1 LRP10 SRP19 ARPC1A MEF2D NOP56 DDB2 CYB5D2 NCKAP1 TCF12 MRPL28 PPCS MAN1B1 ZFP36L1 SFPQ GNB1 MAFF ATP5PB TMED9 SEC61G TSC22D3 MICOS10 VPS37A TNRC6C HSBP1 ZBTB10 MYL12B RPL28 HBA1 LONP1 ERN1 ADPRS RPL30 RPS6 PLPP5 GRIPAP1 RPF1 NDUFB9 SUCLG1 ISG20 CAPZA2 STOML2 MT-CO1 NFYB SFT2D1 DUSP11 FXR1 TIMM17A NDUFS5 MT-ND2 SSR1 RALA RANBP9 GRB2 SLAMF7 ITM2B BRWD1 TNIP1 FTH1 ARPP19 ANXA7 TBCB MGST3 RELB ZNF830 CORO1C FMNL1 SEPTIN10 VPS29 MRPL51 VAMP3 AMFR PIGB RPS13 ROCK1 OSER1 CHIC2 RPN2 NAE1 TNFSF10 UNC50 HMGA1 ADAR FASTK ZFAND3 ALG2 SNX6 PA2G4 UBE2D2 NECAP2 GSPT1 PRKCI LDHB BCAS2 RPSA RACK1 MORF4L1 ARPC5 H2BC5 SECISBP2 ZPR1 CHLSN GPR176 STT3B CALCB DNAJB6 WASL TCEA1 TRIM56 TYMP COX7A2L TP53I3 ATP2B1 PLEK HERPUD1 ORAI3 PAIP1 BBC3 ACBD5 HEPACAM PITPNA ECPAS PPP1CA DDX19B PEX13 TLE5 ZFAND1 RP9 TOLLIP TLNRD1 PSMG2 ACAT1 FAM50A EIF5 SPATS2L HM13 CNOT6L CDS2 LONP2 CYREN COX19 DPM3 VIM VEGFA MIF4GD STARD10 SNX9 ADSS2 SLC25A3 SRP9 IFI16 PIK3IP1 SART3 FBXO22 POMP TUFM YPEL5 ACP1 IARS1 DNAJA2 BAX PSMD4 KRCC1 UBALD2 ABCA1 IFT57 HSP90B1 TOR1AIP2 TSG101 APIP DSTN PLIN2 NQO2 ATF6 EZR ARMCX3 TMEM127 OFD1 WHAMM FUS CCDC71L SQOR TRAPPC3 PNMA1 SEPTIN2 EIF4E R3HDM4 PRMT2 CTSD TXNDC11 H2AZ2 MEF2C MRPL18 ZC3H7A USO1 ZNF655 BMP6 RPL6 SKP1 TCF25 CCDC59 MAGOH RNPEPL1 GAS7 LYRM1 GSTP1 BCL11A PINK1 GOLPH3 CKB CSTB JUN WDR43 UBE2D3 CGGBP1 APOBEC3C BET1 TUBA1B TBCA SLC35D2 ERBIN HAX1 SRA1 MRPS10 SET AASDHPPT TMED10 CD68 C6orf89 ZBTB7A ZNF638 VAMP8 LACTB SP100 RAD21 RPL24 RNF10 RER1 ECHS1 CAPG PHLDA3 HIPK2 WASHC3 ZNF622 MYL6 PMM1 GNAS RAB11A STX12 CTNNA1 MT-ND3 CCT5 MCFD2 MBNL1 RRAGC SYPL1 PSMD12 AP3S1 SHKBP1 MOSPD1 CCNG1 KCMF1 ARL8A MRPL58 MTRFR NSMCE4A CLEC2B KLHL6 GCA G3BP2 TMEM222 GPBP1 CELF1 BTF3 GABARAPL1 PNPLA4 MACROD1 RBMX MIB1 SDC1 RPS21 VGLL4 TMOD1 COPB1 MT2A YWHAH NKIRAS1 MTPN RPL26L1 CSNK2A1 RB1CC1 CTDSP1 KIAA0040 MT-ND5 ESRP1 NAA10 ENY2 KLHL24 SREBF2 MEF2A ENSA LRRFIP2 PITPNB EXOSC6 GNAI3 ACTG1 ITM2C KRAS METAP2 MRPL13 COMTD1 TRMT112 SLC25A36 GNB5 SLC35F5 ACSL3 PAM CTH RPS27A MT1X MAP7D1 HSPA13 LTAP1 SRI MT-CO2 PIM2 CKLF RAB18 TAF12 DESI1 ARF5 CDC14B UBE2M GYG1 BACH1 SLAMF1 SGTB PDCD10 COMMD6 TOMM7 DYNLT3 N4BP1 TMEM50A NDEL1 RPS29 OCIAD2 LRRC75A SOD1 HNRNPH1 TMED4 RPL21 PDCD7 SLC75A1 TICAM1 SCNN1B TSN TFG ZFAND6 CREG1 POLR2I MAN1A2 LUC7L3 SH3BP5 LURAP1L KPNB1 COX5A CLDND1 VPS51 CLCN3 MARCKS SLC25A38 FTL PKM H2AJ MRPS22 CLK4 YTHDF2 CSNK2A2 LMAN1 HAPSTR1 UBE2H PPP2CA TBC1D15 PPP1CB CIAO2B RAB1A TPD52L2 ZFP36 KLF10 SARAF TRA2A OPTN MVP ITPRIP PTMA SLC30A7 ASPH RETREG2 GRK6 SPATS2 NADK2 PEX16 SAP30BP HNRNPDL CBX6 SH3GLB1 WARS1 LMNA NMRK1 TMA7 APOBEC3B PDIA6 SLC1A4 PMEPA1 BRD3 LRRC57 PDK1 RPS4X OTUD1 ENTPD6 CCT6A EDF1 NFKB2 ELAVL1 C1orf122 C6orf62 MAZ CFLAR CLPTM1L THOC7 NRBF2 SRD5A1 MDK FUOM POLH PSMD9 PGD GUK1 IRF4 ESRRA SREK1IP1 TRIM28 DYNLRB1 CYLD LCP1 PPP2R1A NELFB RPS19BP1 CNTRL ARHGDIA CTSZ UBE2E2 TMBIM6 OGA RPL18 NUDC SEPTIN6 AIG1 RAB5C COXFA4L3 EVI2A MOB1A PSMG3 VPS13A BST2 CYP2R1 LAPTM5 PAOX ANXA5 ATP6V0E1 CNPPD1 SRP68 NR1H2 PHF5A ITPA SH3TC1 CTNNAL1 WTAP IFITM1 IDNK REEP5 CCDC186 MED28 LMAN2 SSBP3 TIFA JMJD1C CCSER2 STX5 EEF1A1 ZCCHC7 MRPL54 SLC38A2 ITGAE YWHAZ MSRB2 RPL27 CALCOCO2 MRPL15 PPP1R7 EIF4A3 NARS1 ANXA4 HERPUD2 GLS SEC61B PLA2G15 TMT1A EIF6 TP53I13 RABGGTB CIRBP ARPC5L WDR45B DEGS1 RAB5A MT-ATP6 DPF2 IKZF3 SMAD3 HMOX1 ZFR PWP1 PLA2G7 UBXN4 CCDC82 ELL2 CREB3L2 COPS9 CAP1 LTK BEX2 FNBP1 TPM3 RPL19 NSUN7 KCNA2 USP22 CEBPB HBB DCTD ARIH1 TSPYL1 CDKN2B NOL7 ECHDC1 ARL1 CAST ITGA4 CCT7 PHLPP2 RASSF6 ZC3H15 TTC3 DDX6 TNC SMC6 MRPL22 PSMD7 ARF4 SELENOT PDHA1 CLPP SLC25A6 SAMHD1 INHBE UBB XPOT TMUB2 SPPL2A THUMPD1 PIERCE2 MAP1LC3B2 PCBD1 RAB10 RCN1 CDC42 CIRSR PLP2 RPL26 RHOA CD151 LAMTOR5 SRSF11 RNF213 TMBIM1 EIF3L RIPOR1 PGK1 DTD1 RAB9A TRAM1 TCF4 CCND3 PPP1R35 FRA10AC1 RPS27L ANP32E BAD KRTCAP2 SYS1 MLF2 LMBR1L WASHC4 EPC1 TP53 BSDC1 NFKBIA LAMP3 RBM15B MT-ND1 CHPF CERS2 PALM2AKAP2 CAV2 FAM204A CERT1 CD74 CEBPG TRIAP1 IST1 CD2BP2 TMEM70 ZBTB43 SF1 DDX1 RAB3IP C8orf76 CTNNB1 PDAP1 UBE2I MLEC UBE2J1 TTLL7 TADA3 LMO4 GNG5 RAB22A NFE2L1 NSFL1C ZHX2 POLR3D PPP4C SLC25A19 VPS35 RAB3GAP2 ARL6IP4 ECI1 ANAPC16 RNF149 RNF130 RAB34 TLK2 RAD23B RMND5A TRIM47 FAM177A1 PDCL3 TSPO MED30 ISCU CLIC2 ATF5 SPCS3 PAFAH1B1 SYNGR2 CDC37 MTHFD2 RPS27 SMAD2 SNRPG FURIN MPC1 RPS15 PRR13 COMT CALHM2 ARID5A GET1 KIF5B ERH SEC63 ASAH1 GNA13 EIF3G DRAM1 LMF2 PRR5 FAM32A ATP5F1C P4HA1 SECISBP2L HSPBAP1 NAGK KHDRBS1 MOB2 CYTH1 MARCKSL1 UBE3A ILKAP PAK2 MYH9 HBA2 ARHGDIB SLC1A5 PPIG EIF3F TXN EAPP IFRD1 RPL23A CYBA PFN1 CAMLG JUND TMEM128 CYTIP LGALS3 CCNDBP1 AAK1 RNF144B CNOT7 RTN3 WIPF1 MARCHF6 ARPC1B HIF1A INSIG1 WDR13 CST6 EPN1 CRNKL1 DNAAF1 TBL1XR1 INTS11 SERPINB8 SCPEP1 PBDC1 CCNH NMB PIGC KMT5A ORC4 DHRS9 EIF3J MDM2 TARS1 ATP5F1D APH1A NPEPPS SNAPIN IRAK1 FBXO32 KEAP1 BLOC1S2 RO60 CHID1 DVL1 PPM1G MTO1 MITD1 MRPS2 APOL2 C19orf53 UBA3 DGUOK AKAP9 TAF1D CSNK1D CAPN1 HLCS TMEM140 PFDN2 VPS26A UBA2 JAGN1 PTTG1IP IFNAR2 ZNF37A PTGES3 PPP1R12C CPTP MAP1LC3B SF3B6 CCNQ TPT1 RNPS1 CXCR4 CRELD2 UBE2B EMD MGAT2 YWHAQ CCDC167 EIF3I PTEN MEX3C BTG3 NDUFS8 PDCD4 MCL1 S100A4 EAF2 NPC2 RNF7 USP3 SRPK1 PSMD3 OAZ1 RAC1 PEF1 FBXW4 GCLM NIBAN1 BEX4 HARS1 FAM114A2 PHB2 GADD45A GLRX DYNLT1 KMT2A PRRC2C TWF2 NSRP1 GHITM RPS28 FBXO11 SAP18 UPF3B AHCYL1 POLR3C ISG15 MAFG ANKLE2 RCN2 XPO1 XPC PHACTR2 AARS1 GCC2 RPL35A SEPTIN7 RNF19B EDNRB PSMC6 LYPD6B S100A9 MRFAP1 CAPZA1 BCL2 CDC37L1 LSM8 EIF1 NAA38 USP8 IL6R UBR2 MRPL39 IL15 TBC1D20 LCMT1 YWHAB VDAC3 PPCDC COX17 COPZ2 SCAND1 CBX4 H2AZ1 ANKRD40 PHF11 SMC3 CREB3 MTMR14 MBD4 PPP3CA CCNC CHD1 COX4I1 APBA3 OGT KRT10 MBD2 SKIL HNRNPA0 TMSB10 MT-CYB ASNS ATP6V1E1 PCBP2 RARA RTN4 TNIP2 NCOR2 HLA-C WDR1 WDR33 CFL1 TMOD3 FAM120AOS PPP1R15A FKBP8 HIGD1A C1orf35 PHAX PRDM1 DAZAP2 FNIP1 H4C9 FCRLA ZDHHC2 UBE2V2 DUSP26 ATG5 MED8 ATP5F1A TTC14 BRI3 PTPRC NUDT18 HNRNPM PAN3 PITHD1 RPS14 CCT4 RNF181 CKS1B EIF3A ARHGAP4 FMNL3 LSM7 EMC2 NACA FYTTD1 ATF4 ZEB2 RSL24D1 DBI TRPV2 MTCH1 CLTA ERGIC2 PCNP MRPS6 NCK1 MRPL20 ERLEC1 ANAPC11 UBA6 FAM114A1 ARL6IP6 BCAR3 MRPL32 SLFN5 TAX1BP1 YIPF3 P2RX4 MRPL40 IER3IP1 IRF2BP2 DENND10 UFL1 TXNDC9 BAZ1B RPL36 ATP5MC1 KATNA1 RPS11 PBXIP1 TCP11L2 PPIA RTCB SSR3 SLC3A2 RTCA IK NF1 YPEL3 UBE2J2 PFDN4 TMCO1 JOSD1 EDA2R ACTR3 RBBP6 YBEY BASP1 LSM6 CD48 RPL3 S100A11 MAT2B PMPCB METTL5 PRXL2C RPL8 VOPP1 LSAMP CHMP5 MZT2B RBIS INPP5K REEP3 KPNA4 PPP2CB MTURN RSU1 PNPLA2 TMF1 ALDH1L2 CDKN1A GTF2B NAMPT RNF115 SARS1 ATRAID FGF23 RBM25 CALM1 BBIP1 NDUFA11 MIS18BP1 BOD1L1 GLA TES BLCAP ABHD5 PPP4R2 NUTF2 MARCHF7 POLR2L TRABD UBQLN1 USP1 GTF2A2 TNFSF8 RPL29 AURKAIP1 NR3C1 PRELID1 DNAJB2 TMEM87A CASP6 SLC7A11 DUSP12 CCDC112 UBE2Q1 SERPINB1 STXBP3 CYB5R3 CAMTA1 YARS1 PLGRKT DPY30 PAIP2 RPL14 CADPS2 DPH3 MT-CO3 COPS5 GNB2 RPL36AL RRBP1 NME1 KPNA1 ELOVL1 RAPGEF2 SMIM26 TXNIP IDH2 CNDP2 ZDHHC12 ITGB1BP1 HMGCL TMEM258 SERPINB9 CCDC91 SELENOM PLAAT3 S100A10 PSMD13 AMD1 SLC6A9 PIN4 SMARCA5 EEA1 PDE4DIP IRF1 TRIB1 DDIT4 MMADHC PDCD5 LRRC41 ACP5 PSMF1 PGLS ARHGAP1 VASP PRKAG1 TRIP4 PSMB1 FGF2 TIMMDC1 ILF2 STRAP HSPE1 HSP90AA1 SNX4 NDUFC1 MRPL33 HEBP2 IL2RG HSBP1L1 KLF2 PPM1A RAP1B METTL23 PECAM1 JUNB CYTH2 S100A6 GORASP2 RHOB TMSB4X MYC VAMP2 GRSF1 JAK1 ZER1 INPP1 RDH14 CYBB ANTKMT H1-10 U2SURP THRAP3 DDIT3 INSR VAPA CALR DRC9 LPAR2 TIMM10 TRPM4 ATP5F1E SEC11C NEK1 PRPF40A NSMCE2 ZEB1 CIB1 PHYKPL BRK1 SNRPB2 ATXN2L CNPY2 TNFAIP8 RBM17 PPP3R1 NDUFA13 MACO1 NIFK PLEKHO1 EIF3H PLOD3 ARID1A MIA2 SLTM EIF1AX MYO5B CTSS SEL1L SSBP1 TXNL4A PRDX2 CDKN2A PPP1R12A HSPB1 PLEKHJ1 DMGDH RBX1 IFNLR1 CPT1A RPL37A RAB6A CD44 MICOS13 ACAA2 WAC RPL10 SERPINB6 GFPT1 P4HB DNAJC21 TNFRSF10B CCPG1 FBXO3 NDUFA5 PNPLA8 BUD31 AREG CPM PLXNA3 PPA2 SEC24D CCNI LYZ DERL2 SRP54 PHF20L1 SCOC XPO5 PRPF38B NDUFAF4 OST4 CYP27A1 MRPL47 RPS6KA5 DVL3 PTPN6 ADAP2 ATP13A3 LPIN1 RALY TMEM11 RPL32 NDUFB11 PRELID3B FNDC3A DLGAP4 PLEKHA3 CD55 ARPC2 PSMA7 SEPHS2 ITGAX H1-2 JAK3 HNRNPU USP14 SMIM15 TMEM115 CWC15 ADTRP PQBP1 HSD17B10 RPS3 DST PPP2R5E WSB1 GOT1 RAP1A STAU1 RGPD5 ORMDL2 MZT2A CLNS1A SEC11A SMARCE1 RPL15 TYROBP GARS1 IKZF1 PPIB CYSTM1 RAP2B TATDN1 WDR41 NDUFAF2 MDH2 RPL13A GPNMB ADM2 HGSNAT AKAP8L PLRG1 MARCHF5 TMEM250 SRP14 GLO1 PKN1 COPS3 COA3 AKIRIN2 RAB11FIP1 CREBRF IMPA1 IGLL5 RBM39 SNX17 LLPH STIP1 RBM42 C11orf58 STIM1 UBE2A ASCC1 RCC1L SUMO1
